Paper: PMC11382079
Source: Rummagene, which extracts columns of genes from supplementary tables. Genes are given as human symbols even where the study used another organism, and not in the table's order.

Column: mmc1.xlsx-Sheet1-Gene_names
Genes (1688): A1BG, A2M, ABCB6, ABCC1, ABCD1, ABCD3, ABHD10, ABHD11, ABHD14B, ABHD16A, ABI1, ABLIM1, ABTB3, ACAA1, ACACA, ACADS, ACADSB, ACAP1, ACAT1, ACAT2, ACBD3, ACLY, ACOT13, ACOT7, ACP1, ACP2, ACSF2, ACSL3, ACSS2, ACTG1, ACTN1, ACTN4, ACTR10, ACVR1, ACYP1, ACYP2, ADAM10, ADD1, ADGB, ADH5, ADIPOQ, ADISSP, ADK, ADO, AFG3L2, AFM, AGL, AGPAT1, AGPAT3, AGT, AHCY, AHCYL1, AHNAK, AHSA1, AHSG, AIDA, AIMP1, AIMP2, AIP, AK1, AK2, AK3, AKR1A1, AKR1B1, AKR7A2, AKT1, AKT2, ALB, ALCAM, ALDH16A1, ALDH18A1, ALDH1A1, ALDH3A2, ALDH4A1, ALDH6A1, ALDH7A1, ALDH9A1, ALDOC, ALG11, ALG5, ALLC, ALOX12, AMBP, AMDHD2, AMPD2, ANG, ANKFY1, ANKMY2, ANXA1, ANXA11, ANXA3, ANXA4, ANXA5, ANXA6, ANXA7, AP1G1, AP2A1, AP2A2, AP2B1, AP2M1, AP3B1, AP3D1, AP3M1, AP4E1, APAF1, APCS, APLP2, APMAP, APOA1, APOA2, APOA4, APOB, APOBEC3C, APOC1, APOC3, APOC4, APOD, APOE, APOF, APOH, APOL1, APOM, APOOL, APP, APPL1, APPL2, APRT, AQP1, ARF6, ARFGAP1, ARFGEF1, ARFIP1, ARFRP1, ARHGAP10, ARHGAP21, ARHGAP26, ARHGAP4, ARHGDIA, ARHGEF1, ARHGEF12, ARHGEF6, ARHGEF7, ARL15, ARL2, ARL3, ARL6IP1, ARL8A, ARL8B, ARMC6, ARMC8, ARPC5, ARPC5L, ARSA, ASAP1, ASAP2, ASL, ASMTL, ASPH, ASPSCR1, ATAD3A, ATE1, ATG4B, ATG5, ATG7, ATP5F1A, ATP5F1C, ATP5F1D, ATP5ME, ATP5MG, ATP5PD, ATP5PO, ATP6AP2, ATP6V0A1, ATP6V1A, ATP6V1B2, ATP6V1C1, ATP6V1D, ATP6V1F, ATRN, ATXN10, AZGP1, AZU1, BABAM1, BABAM2, BAG2, BANF1, BAX, BCAP29, BCAS3, BCAT2, BCHE, BCKDK, BDH1, BICD2, BID, BLOC1S1, BLOC1S2, BLVRA, BLVRB, BNIP1, BNIP2, BPI, BPNT1, BRCC3, BRK1, BROX, BSDC1, BST1, BTD, BTK, BZW2, C11orf68, C1QA, C1QB, C1QBP, C1QC, C1R, C1RL, C1S, C1orf116, C1orf198, C2, C2CD2L, C3, C4A, C4BPA, C4BPB, C5, C6, C7, C7orf25, C8A, C8B, C8G, C8orf82, C9, CA1, CA13, CA2, CAB39, CAD, CALCOCO1, CALD1, CALHM5, CALML5, CAMP, CAND1, CAP1, CAPG, CAPN1, CAPN2, CAPNS1, CAPZB, CARD9, CARMIL1, CARS1, CARS2, CASP4, CASQ1, CAT, CAVIN2, CBFB, CBR1, CBR3, CBX3, CCDC6, CCN2, CCNY, CCS, CCT3, CCT5, CCT6A, CCT7, CCT8, CD14, CD151, CD36, CD37, CD38, CD46, CD47, CD55, CD5L, CD68, CD69, CD74, CD82, CD99, CDA, CDC42, CDC50A, CDK5, CDKN2D, CEACAM6, CELF2, CEP131, CEP41, CERT1, CFB, CFH, CFHR1, CFHR2, CFHR4, CFHR5, CFI, CFL1, CFL2, CFP, CHCHD4, CHID1, CHKB, CHMP2A, CHMP4A, CHMP4B, CHORDC1, CHP1, CHUK, CIAO1, CIAPIN1, CIRBP, CISD2, CKAP5, CLCN4, CLDN3, CLDN5, CLEC11A, CLEC1B, CLEC3B, CLINT1, CLTB, CLU, CMC1, CMPK1, CMTM3, CMTM6, CNBP, CNDP1, CNOT1, CNPY2, CNPY3, COASY, COG1, COG2, COG3, COG4, COG6, COG7, COLEC11, COMMD10, COMMD9, COMT, COPA, COPG1, COPS4, COPS6, COPS7A, COPS7B, CORO1C, COTL1, COX20, COX4I1, COX5A, COX5B, CP, CPB2, CPN1, CPN2, CPPED1, CPT2, CRBN, CREG1, CRELD2, CRK, CRKL, CRLF3, CRP, CRYL1, CRYM, CRYZ, CS, CSE1L, CSK, CSNK2A2, CSRP1, CST3, CTBS, CTDSP1, CTDSPL, CTPS1, CTPS2, CTSA, CTSC, CTSD, CTSG, CTSS, CTTN, CUL1, CXCL12, CXCL5, CXCR4, CYB561D2, CYB5A, CYB5B, CYB5R4, CYBB, CYBC1, CYC1, CYCS, CYFIP2, CYRIB, DAAM1, DAB2, DAD1, DAG1, DAPP1, DARS1, DAZAP1, DBH, DBI, DBNL, DCAF7, DCD, DCK, DCTN3, DCXR, DDAH2, DDB1, DDX1, DDX3X, DDX6, DEF6, DENND2C, DENND3, DENND4A, DENND4C, DHCR7, DHRS1, DHX9, DLG3, DLGAP4, DLST, DMAC2L, DMXL1, DNAH2, DNAH6, DNAJB1, DNAJC10, DNAJC16, DNAJC5, DNAJC7, DNAJC8, DNAJC9, DNM1L, DNM2, DNPEP, DNPH1, DOCK5, DOCK8, DOK3, DPM1, DPP3, DPP9, DPYD, DPYSL2, DSTN, DTD1, DTYMK, DUSP22, DUSP23, DUSP3, DUT, DYNC1H1, DYNC1I2, DYNC1LI1, DYNLL1, DYNLL2, DYNLT1, ECE1, ECH1, ECHS1, ECI2, ECM1, EDC4, EEA1, EEF1B2, EEF1D, EEF2, EEFSEC, EFEMP1, EHD1, EHD3, EHD4, EIF2AK2, EIF2B1, EIF2B2, EIF2B5, EIF3D, EIF3E, EIF3G, EIF4A2, EIF4B, EIF4E, EIF4H, EIF5, EIF6, EIPR1, ELAVL1, ELMO1, ELOB, ELOC, EMC1, EMD, EML2, EML3, ENDOD1, ENG, ENO1, ENO2, ENOPH1, ENPP4, ENSA, EPB41, EPB41L3, EPB42, EPDR1, EPHX1, EPHX2, EPN1, EPS15L1, EPX, ERC1, ERH, ERLIN2, ERMP1, ERP29, ERP44, ESD, ETFA, ETFB, ETFDH, ETHE1, EXOC2, EXOC3, EXOC3L2, EXOC7, EXOC8, EZR, F10, F11, F11R, F12, F2, F9, FABP5, FADD, FAF2, FAH, FAHD1, FAM114A2, FAM162A, FAM3C, FARSA, FARSB, FASTKD5, FBLN1, FCGBP, FCN1, FCN2, FCN3, FDPS, FECH, FETUB, FGA, FGB, FGD3, FGD4, FGFR1OP2, FGG, FHIP2A, FHL1, FHL2, FIBP, FKBP1A, FKBP2, FKBP3, FLNA, FN1, FN3K, FNBP1L, FOLR3, FRMD8, FRYL, FSTL1, FTH1, FTL, FUCA1, FXN, FXR1, FYB1, FYCO1, G3BP1, G6PD, GABARAPL2, GALE, GALK1, GALNT1, GALNT2, GALNT6, GALT, GATM, GBF1, GBP2, GC, GCA, GCLM, GCSAML, GDAP1, GDI1, GDI2, GGA1, GGA3, GGACT, GGCT, GGH, GIT1, GLA, GLO1, GLOD4, GLRX, GLRX3, GLRX5, GLS, GMDS, GMIP, GMPPB, GMPS, GNA13, GNAQ, GNAS, GNB1, GNB4, GNG7, GNG8, GNPAT, GNS, GOLGA2, GOLGB1, GOLPH3L, GORASP2, GOSR1, GOT1, GOT2, GP1BA, GP5, GP6, GP9, GPCPD1, GPD1L, GPD2, GPI, GPLD1, GPR108, GPX1, GPX3, GRB2, GRIPAP1, GRPEL1, GSAP, GSDMD, GSN, GSS, GSTK1, GSTM1, GSTM2, GSTP1, GTPBP1, GTPBP2, GUCY1B1, GUK1, GYS1, H1-2, H1-3, H1-5, H3-7, HABP2, HACD3, HACL2, HADHB, HAGH, HARS1, HBB, HBD, HBG2, HDAC6, HDGF, HDHD2, HDHD3, HEBP2, HERC4, HEXA, HEXB, HFE, HGD, HGFAC, HGS, HIBADH, HIGD1A, HINT1, HINT2, HLA-A, HLA-B, HLA-C, HLA-G, HLCS, HM13, HMGB1, HMGB2, HMOX2, HNRNPA3, HNRNPC, HNRNPD, HNRNPDL, HNRNPH1, HNRNPH2, HNRNPH3, HNRNPK, HNRNPL, HNRNPM, HNRNPU, HOOK3, HP, HPR, HPS1, HPS4, HPX, HRG, HRNR, HS1BP3, HSPA4L, HSPA8, HSPA9, HSPB1, HSPBP1, HSPD1, HSPE1, HSPH1, HTATIP2, HTRA2, HUWE1, HYCC1, HYI, IARS2, IDH3A, IDH3B, IDH3G, IFI35, IGBP1, IGF2, IGFALS, IGFBP2, IGFBP3, IGL, IKBIP, IKBKG, IL18, IMMT, IMPA1, IMPDH2, INPP5K, INPPL1, IPO5, IPO9, IQCN, IQGAP1, IRAG1, IRAK4, ISG15, ISOC1, ISYNA1, ITGA5, ITGA6, ITGB2, ITGB6, ITIH1, ITIH2, ITIH3, ITIH4, ITPR2, ITPR3, ITSN2, JAK1, JAKMIP1, KATNAL1, KATNAL2, KCMF1, KCNK6, KGD4, KIAA0513, KIAA2013, KIF13B, KIF2A, KIF5B, KLC1, KLK4, KLKB1, KNG1, KRAS, KRT1, KRT14, KRT16, KRT17, KRT2, KRT5, KRT6A, KRT6B, KRT6C, KSR1, KTN1, LACTB, LACTB2, LAMA4, LAMB1, LAMB2, LAMTOR3, LAMTOR5, LANCL2, LAP3, LARS1, LASP1, LBP, LCAT, LCN2, LCP1, LDHB, LGALS1, LGALS3BP, LGALS8, LGALSL, LHFPL2, LIMD2, LIMS1, LMNA, LMNB1, LPA, LRCH1, LRG1, LRRC40, LRRC47, LRRC57, LRRC7, LRRC8D, LRRFIP1, LRRFIP2, LSM2, LSM3, LSP1, LTA4H, LTF, LUM, LXN, LY6G6F, LYPLA1, LYPLA2, LYPLAL1, LYSMD3, LYZ, LZIC, MACF1, MACROH2A1, MAGT1, MAN1A1, MAN2A2, MAN2C1, MAP1A, MAP1S, MAP2K1, MAP2K2, MAP2K4, MAP4K2, MAPK1, MAPK1IP1L, MAPK3, MAPKAPK2, MAPRE1, MARK2, MASP1, MASP2, MAT2A, MAT2B, MAVS, MBL2, MBOAT7, MCCC2, MCEMP1, MCFD2, MDH1, MDH2, ME1, METAP1, METTL26, MFSD1, MFSD6, MGAT4B, MGLL, MGMT, MGST2, MICAL1, MICALL2, MICU2, MIF, MIF4GD, MINDY1, MINDY3, MINPP1, MLKL, MMAB, MMP1, MMP9, MMUT, MNDA, MOB2, MON2, MPC2, MPI, MPL, MPO, MPP1, MPP7, MPRIP, MRI1, MRPL11, MRRF, MSN, MSRA, MST1, MT-ATP8, MT-ND4, MTAP, MTCH1, MTDH, MTHFD1, MTHFR, MTMR14, MTMR2, MTOR, MTPN, MTURN, MYCBP, MYCT1, MYG1, MYH10, MYL6, MYO1C, MYO5A, MYO6, NAA10, NAA15, NAA50, NACA, NADK2, NADSYN1, NAGA, NAGK, NAMPT, NANS, NAP1L1, NAP1L4, NAPA, NAPRT, NARS1, NBAS, NBEAL2, NCEH1, NCK1, NCKAP1L, NCOA7, NDOR1, NDUFA10, NDUFA2, NDUFA5, NDUFA6, NDUFA7, NDUFB10, NDUFB4, NDUFB6, NDUFS2, NDUFS7, NDUFS8, NECAP2, NECTIN2, NEK5, NEK7, NEK9, NENF, NEXN, NFKB1, NFS1, NFU1, NGLY1, NHERF1, NHLRC2, NID2, NIF3L1, NIT2, NLRX1, NMNAT3, NMT1, NNT, NPL, NPLOC4, NPM1, NRGN, NSF, NSFL1C, NT5C, NT5C3A, NUBP1, NUBP2, NUCB1, NUCB2, NUCLEOLIN, NUDC, NUDCD1, NUDT1, NUDT5, NUMB, NUTF2, OAS3, OCIAD1, OLFM4, OLFML2A, OPLAH, ORAI1, ORM1, ORM2, ORMDL3, OSGEP, OTUB1, OTULIN, OXCT1, OXR1, P2RX1, P2RY12, P3H1, PABPC1, PAFAH1B2, PAFAH1B3, PAIP1, PAK2, PANK4, PAPSS2, PARD3, PARK7, PARP9, PAXX, PBDC1, PCBP1, PCBP2, PCBP3, PCK2, PCMT1, PCYOX1, PCYT2, PDAP1, PDCD4, PDCD5, PDCD6IP, PDE12, PDHA1, PDIA5, PDK1, PDLIM7, PDP1, PDXDC1, PEA15, PEBP1, PEX11B, PEX14, PFAS, PFDN1, PFDN2, PFDN5, PFDN6, PFKL, PFKP, PFN1, PFN3, PGK1, PGLS, PGLYRP1, PGLYRP2, PGM2L1, PGM3, PGRMC1, PHB1, PHB2, PHKA2, PHYKPL, PIK3CG, PIK3R1, PIK3R4, PIN4, PIP4K2B, PIP5K1C, PITHD1, PITPNM2, PITRM1, PLBD1, PLCB2, PLCB3, PLCB4, PLEC, PLEK, PLEKHO2, PLG, PLGRKT, PLOD3, PLP2, PLPBP, PLS3, PLSCR1, PLTP, PLXNA4, PLXNB3, PMM2, PMPCA, PMPCB, PNMA1, PNPO, PNPT1, PON1, PON2, PPA1, PPAT, PPCDC, PPCS, PPIA, PPIB, PPIF, PPIL1, PPIL3, PPM1A, PPM1F, PPM1J, PPM1L, PPME1, PPP1CC, PPP1R12A, PPP1R12C, PPP1R14A, PPP1R3D, PPP1R7, PPP2CB, PPP2R1A, PPP2R5A, PPP2R5C, PPP3CA, PPP3CB, PPP6C, PPP6R1, PRDX1, PRDX4, PRDX5, PRG2, PRG3, PRKACB, PRKAG1, PRKAR1A, PRKCQ, PRKCSH, PRKD2, PRKG1, PRNP, PROC, PROS1, PROZ, PRPSAP1, PRPSAP2, PRRC1, PRTFDC1, PRTN3, PRUNE1, PRXL2B, PSAP, PSMA1, PSMA2, PSMA3, PSMA4, PSMA5, PSMA6, PSMA7, PSMB1, PSMB10, PSMB2, PSMB6, PSMB9, PSMC2, PSMC4, PSMC5, PSMC6, PSMD1, PSMD10, PSMD11, PSMD2, PSMD7, PSMD8, PSMD9, PSME1, PSME2, PSMF1, PSTPIP2, PTBP1, PTDSS2, PTGDS, PTGES2, PTGES3, PTK2, PTK2B, PTMA, PTMS, PTP4A2, PTPA, PTPN6, PTPRA, PTPRG, PTRH2, PTRHD1, PUDP, PURA, PURB, PVALB, PYM1, PZP, QDPR, QSOX1, RAB11B, RAB11FIP3, RAB13, RAB14, RAB32, RAB33A, RAB37, RAB38, RAB3A, RAB3C, RAB3D, RAB4A, RAB5C, RAB6A, RAB6C, RAB8B, RABEP1, RABEP2, RABGGTB, RABL3, RACK1, RAD23A, RAD23B, RALB, RAN, RANBP1, RANBP9, RAP1B, RAP2A, RAPGEF2, RARRES2, RARS1, RASA1, RASA3, RBCK1, RBP4, RBPMS2, RCC2, RDH11, REEP5, RELA, REPS1, REPS2, RER1, REXO2, RFLNB, RGCC, RGS10, RHOF, RIC8A, RILP, RILPL2, RINL, RIPK1, RLBP1, RMDN3, RNASE3, RNASEL, RNF114, RNF14, RNF168, RNF213, RNF31, ROCK1, ROCK2, RP2, RPE, RPL11, RPL12, RPL18, RPL19, RPL23, RPL30, RPL8, RPLP1, RPS12, RPS16, RPS17, RPS18, RPS3, RPS3A, RPS4X, RPS6KA3, RPS9, RPSA, RPTOR, RRAS, RSU1, RTCA, RTCB, RTN1, RTN4, RTRAF, S100A11, S100A4, S100A6, S100A8, S100A9, S100P, SAMD14, SAMHD1, SAMM50, SAR1A, SARS2, SAV1, SBDS, SCAMP1, SCAMP4, SCARF1, SCFD1, SCP2, SCPEP1, SCRN1, SCRN2, SDC4, SDCBP, SDHA, SDHB, SEC14L5, SEC23IP, SEC24A, SEC24B, SEC31A, SELENOP, SELENOT, SEMA4D, SEPHS1, SEPTIN11, SEPTIN6, SEPTIN7, SEPTIN9, SERPINA1, SERPINA10, SERPINA3, SERPINA4, SERPINA5, SERPINA6, SERPINA7, SERPINB1, SERPINB6, SERPINB9, SERPINC1, SERPIND1, SERPINE1, SERPINF1, SERPINF2, SERPING1, SFT2D2, SFXN1, SH3BGRL, SH3BGRL2, SH3BP1, SH3GL1, SH3GLB1, SH3KBP1, SH3PXD2A, SH3PXD2B, SHBG, SHC1, SHMT1, SHMT2, SIAE, SIRT2, SIRT5, SKAP2, SKIC2, SLC16A3, SLC25A12, SLC25A15, SLC25A20, SLC25A24, SLC25A3, SLC25A5, SLC27A3, SLC27A4, SLC2A1, SLC35A4, SLC35E1, SLC44A1, SLC4A1, SLFN14, SLK, SMAD1, SMAD2, SMAP1, SMG8, SMIM1, SMIM5, SMPD1, SMYD3, SNAP23, SNAP29, SNAPIN, SNCA, SNF8, SNTB1, SNX12, SNX17, SNX2, SNX4, SNX5, SNX9, SOD1, SORT1, SPARC, SPART, SPAST, SPECC1, SPN, SPR, SPTA1, SPTLC2, SQOR, SQSTM1, SRC, SRI, SRM, ST3GAL6, STAM2, STAMBP, STAT1, STAT2, STAT5B, STING1, STIP1, STK10, STK24, STK26, STK4, STMN1, STRAP, STRN3, STT3B, STUB1, STX11, STX12, STX4, STX7, STX8, STXBP2, STXBP3, SUGT1, SUMO2, SUSD1, SVEP1, SVIL, SYPL1, TAB1, TACC3, TAGLN2, TAGLN3, TALDO1, TANGO2, TAOK1, TAOK3, TAPBP, TAPBPL, TARS3, TAX1BP3, TBC1D20, TBC1D22A, TBC1D5, TBCA, TBCD, TBCE, TBL2, TC2N, TDRP, TEX264, TF, TFRC, TGFB1I1, TGFBI, TGOLN2, THTPA, TIMCC, TIMP1, TIMP3, TIPRL, TJP2, TLN2, TMED9, TMEM123, TMEM165, TMEM198, TMEM40, TMEM63A, TMEM63B, TMEM87B, TMOD3, TMPO, TMPPE, TMSB4X, TMT1A, TNFAIP8, TNPO2, TNS1, TOLLIP, TOMM20, TOMM22, TOMM40, TOMM40L, TOMM70, TOR1AIP2, TPD52, TPI1, TPM1, TPM2, TPM3, TPM4, TPP1, TPT1, TRADD, TRAF6, TRAPPC3, TRAPPC4, TRAPPC8, TRAPPC9, TREML2, TRIM21, TRIM25, TRIM56, TRIOBP, TRIP10, TRIP13, TRNT1, TRPC6, TSC22D1, TSC22D3, TSC22D4, TSFM, TSG101, TSN, TSPAN15, TSPAN2, TSTD1, TTC1, TTC23, TTC38, TTC5, TTLL12, TTN, TTR, TUBA1A, TUBA1C, TUBA4A, TUBB, TUBB1, TUBB3, TUBB4B, TUBGCP3, TUBGCP4, TWF1, TWF2, TXN, TXN2, TXNDC12, TXNDC17, TXNDC5, TXNL1, TXNRD2, TYMP, UACA, UBA1, UBA3, UBA5, UBA6, UBA7, UBE2I, UBE2J1, UBE2K, UBE2L3, UBE2Q1, UBE2V2, UBE2Z, UBE3A, UBE4B, UBQLN1, UBQLN2, UBR1, UFC1, UFD1, UFL1, UFM1, UMPS, UNC13D, UNC45A, UPF1, UQCRC1, UQCRQ, USP14, USP19, USP4, USP9X, UTRN, UXS1, VAPA, VAT1, VAV1, VBP1, VCP, VDAC1, VEGFC, VIL1, VIM, VIPAS39, VKORC1, VMA21, VPS16, VPS18, VPS26A, VPS26C, VPS29, VPS33B, VPS36, VPS37A, VPS37B, VPS41, VPS4A, VPS50, VPS53, VTA1, VTN, VWA5A, WAS, WASF1, WASF3, WASHC4, WASHC5, WBP2, WDFY1, WDR11, WDR13, WDR26, WDR77, WHAMM, WIPF1, WIPI1, XPOT, XRCC5, XRCC6, XYLT2, YBX1, YES1, YIPF5, YIPF6, YOD1, YWHAB, ZC3H6, ZC3HAV1L, ZNF185, ZNF618, ZNRF2
